Gene lists read by software from the paper's tables and supplementary files (Rummagene). Names were converted to human gene symbols, whatever the organism studied; row order is not kept.

Genes (1363): AAAS AADAT AAR2 ABCB6 ABCC4 ABCD3 ABCF1 ABCF3 ABHD2 ABTB2 ACLY ACOX1 ACOX3 ACSL4 ACTA1 ACTB ACTC1 ACTN1 ACTN4 ADCY9 ADD1 ADIPOR2 ADPGK AEBP1 AEBP2 AFAP1 AFF4 AFG1L AGAP3 AGRN AHCTF1 AHCY AIMP2 AKAP6 AKAP9 AKIP1 AKT2 AKT3 ALDOA ALG13 ALG8 AMD1 AMPD2 AMZ2 ANKH ANLN ANXA11 ANXA2 AP1B1 AP1M1 AP2A1 AP2A2 AP2B1 AP3M1 AP3M2 AP3S2 AP5S1 APC APEH APEX1 APH1A APMAP APOA2 APOB AQR ARAP1 ARC ARCN1 ARFGEF1 ARID2 ARK2N ARL17B ARPC4 AS3MT ASCC3 ASH1L ASH2L ASNS ASPM ASPNAT ASTN2 ATAD1 ATAD2 ATE1 ATF4 ATF7IP ATG2B ATM ATN1 ATOH8 ATP5MG ATP6AP2 ATP6V1D ATP6V1F ATP9A ATR ATRN ATRX ATXN10 AUP1 AURKA AURKB AZIN1 BAALC BACC1 BAG6 BAHD1 BAX BAZ1A BBS7 BCAP29 BCAT1 BCL6 BCOR BDH2 BEX3 BEX5 BFSP1 BHMT BICD1 BICD2 BIRC6 BLM BLMH BLOC1S1 BLTP1 BMP7 BPTF BRAT1 BRCA2 BRCC3 BRK1 BROX BRWD1 BTBD1 BTBD2 BTBD3 BTBD7 BTF3 BTG1 BUB1B BZW2 C19orf53 C1D C1QBP C2CD3 C2CD5 CAB39 CADM1 CALD1 CALR CALU CARM1 CAV1 CBS CCAR1 CCDC88A CCDC88C CCNA2 CCNB1 CCNB2 CCND1 CCND2 CCND3 CCNE2 CCNH CCNI CCNJ CCNL1 CCNL2 CCPG1 CCS CCSAP CCT6A CCZ1B CD276 CD300LG CD59 CDC42 CDC42BPA CDC42BPB CDC42EP3 CDC45 CDC6 CDC7 CDC73 CDCA4 CDK14 CDK6 CDK7 CDO1 CDR2 CDT1 CDV3 CELF1 CENPF CENPK CEP41 CERS1 CFDP1 CHAF1A CHD1L CHD7 CHD8 CHD9 CHEK1 CHKA CHMP7 CHPT1 CHTOP CHUK CIB2 CIP2A CIPC CIZ1 CKAP4 CKAP5 CKS2 CLCN4 CLIC4 CLINT1 CLIP1 CLPB CLSPN CLSTN3 CMTR1 CNOT1 CNOT8 CNOT9 CNTN1 CNTRL COA1 COCH COG1 COG2 COPA COPB2 COPE COPG1 COPS5 COPS6 COPS7A COPS7B COQ4 COQ5 COQ6 CORO7 CPNE1 CPNE2 CPNE5 CPSF1 CPSF2 CPSF3 CPT1A CPT1C CPVL CREB1 CRHR1 CRY2 CRYAB CSMD3 CSN2 CSPG4 CSTF1 CSTF3 CTR9 CUL3 CUL4B CUZD1 CWC22 CYRIB DAD1 DAXX DBP DCAF7 DCLK2 DCPH1 DCTN2 DCTN3 DCTN4 DCTN5 DCUN1D4 DCX DCXR DDB1 DDIAS DDOST DDX1 DDX10 DDX17 DDX21 DDX24 DDX27 DDX3X DDX42 DDX46 DDX47 DDX5 DDX56 DDX6 DEGS1 DELE1 DERL1 DESI2 DEXI DGCR8 DGKD DGKH DHCR7 DHFR DHX15 DHX16 DHX33 DHX35 DHX36 DHX38 DHX40 DHX57 DHX8 DHX9 DIP2A DIP2B DIS3 DLK1 DMXL2 DNA2 DNAH9 DNM1L DNM2 DNMT1 DOC2A DOCK2 DOCK4 DOCK9 DOK4 DOT1L DPH5 DPM1 DPP8 DPYS DRG1 DSN1 DTWD1 DUS4L DUT DYM DZIP3 E2F4 EAPP ECE1 ECH1 ECI1 ECPAS ECT2 EDC3 EDNRB EEF1G EEF2 EFHC1 EFL1 EGLN3 EGR1 EGR4 EHD1 EHD4 EI24 EID1 EIF2D EIF3B EIF3D EIF3E EIF3F EIF3G EIF3I EIF3L ELAVL1 ELP1 ELP5 EMC1 EMC10 EMC4 EMSY EP400 EPB41 EPDR1 EPM2A EPN1 EPN2 EPS8 ERBIN ERCC1 ERCC2 ERCC3 ERH ERVMER34-1 ESCO2 ESS2 ETFB ETNK1 ETS1 ETV1 ETV3 ETV4 ETV5 EVI5L EXO1 EXOC1 EXOC3 EXOC4 EXOC5 EXPH5 EXT2 EXTL3 EYA1 EYA2 EZH1 FADS2 FANCC FANCM FAS FAT3 FBXO11 FBXO21 FBXO8 FBXO9 FBXW11 FDPS FIBP FKBP3 FKBP9 FLCN FLII FLNA FLNB FLOT2 FMO4 FNIP2 FOLH1 FOXM1 FOXN2 FREM1 FREM2 FRMD1 FRMD6 FRYL FSCN1 FUBP3 FURIN FUS FXYD6 FYN FYTTD1 FZD8 FZR1 G2E3 G3BP1 G3BP2 GABPA GAK GANAB GATC GBA1 GBA2 GBF1 GCSH GFPT1 GIN1 GIPC1 GLE1 GLMN GLTP GNA11 GNAI3 GNAS GNB5 GOLM1 GON4L GOPC GPAA1 GPC6 GPN1 GPRASP2 GPSM1 GPX1 GPX7 GRB2 GRHPR GRIA4 GRIK2 GRIK3 GRINA GSTM4 GSTP1 GSX1 GTF2I H2AZ2 HACD3 HARS1 HAUS6 HBB HBD HCFC1 HDAC1 HDAC3 HDAC4 HDAC5 HDAC7 HELZ HELZ2 HERC1 HERC3 HES1 HEXB HGS HGSNAT HIF1A HIP1 HIP1R HIPK1 HIPK2 HJURP HLA-C HLTF HMGXB3 HNRNPF HNRNPK HNRNPL HNRNPM HNRNPU HPD HSPA9 HSPB2 HSPB8 HTT HUWE1 HYLS1 ICE1 ID3 IDE IDI1 IER5L IFFO2 IFI44 IFRD1 IFT25 IFT43 IGF2R IGSF3 IKBIP IKBKE ILDR2 ILF2 ILF3 ILK ING1 ING5 INHBC INTS10 INTS11 INTS9 IPO4 IPO7 IREB2 IRF3 ITFG2 ITIH6 ITM2C IVNS1ABP JAK1 JAM3 JKAMP JMJD4 JUN KANK1 KANK2 KAT5 KAT6B KAT7 KAT8 KCNB1 KCNG3 KCNH2 KCNQ2 KCTD1 KDM1A KDM3A KDM3B KDM5B KDSR KGD4 KIF11 KIF1B KIF1C KIF2C KIF3A KIF3B KIF7 KIFBP KIFC3 KLF3 KLF4 KLHL5 KLHL7 KLHL8 KLRC1 KLRC3 KMT2A KMT2C KMT5A KNL1 KNTC1 KRIT1 KRR1 LAMA5 LAMC1 LARP4 LAS1L LAT2 LATS1 LCMT2 LDHB LDLRAD3 LDOC1 LEO1 LIX1L LMAN1 LMF2 LMNB1 LMTK1 LONP2 LPIN2 LPP LRCH2 LRP1 LRP10 LRP4 LRP6 LRRK2 LTBP4 LTN1 LUZP1 LZTR1 MACF1 MADD MAEA MAGI1 MAGT1 MALT1 MAP1B MAP4 MARK1 MATR3 MAU2 MBD3 MCL1 MCM2 MCM3 MCM3AP MCM4 MCM5 MCMBP MCRS1 MCTS2 MDC1 MDM2 MEA1 MED10 MED12 MED13 MED23 MED24 MED27 MED6 MEF2C MEF2D MELK MEN1 MEST MEX3B MGST1 MIER1 MIGA1 MINK1 MIX23 MKLN1 MLH1 MLLT11 MMP16 MOB1B MOB3A MOCS1 MORC2 MORN1 MORN2 MPHOSPH9 MPI MPP2 MROH8 MSH2 MSH3 MSH6 MSMO1 MT-CO1 MT-CO2 MTA3 MTCH2 MTMR1 MTMR6 MTMR9 MTURN MTX1 MYADM MYCN MYH10 MYH11 MYH14 MYH9 MYL6 MYNN MYO10 MYO16 MYO1B MYO1C MYO1E MYO5A MYO5B MYRF NAA20 NAA30 NAA50 NACC1 NAIF1 NASP NAT10 NAV2 NBAS NBEA NCALD NCLN NCOA4 NCOR1 NCOR2 NDC1 NDC80 NEFM NEK10 NEK4 NEK9 NENF NFAT5 NFIA NFKBIE NFRKB NFYA NGEF NID1 NID2 NIN NIPBL NISCH NKRF NKTR NLK NMRK1 NOC4L NOL11 NOMO2 NOMO3 NONO NOP10 NOP56 NPAS3 NPM1 NPTN NPTX2 NPTXR NQO1 NR1H2 NRBP1 NRM NSD2 NSD3 NSMCE3 NTMT1 NUF2 NUMA1 NUMB NUMBL NUP54 NUP88 NUP93 NXPE3 NXT2 OAZ1 OBSL1 OGA OGT OLFM1 OLFM2 OLIG1 OLIG2 ORC5 OSGEP P2RX7 P4HB PACS1 PAF1 PAIP1 PAK4 PALLD PANX1 PAQR7 PAQR8 PARM1 PATZ1 PBRM1 PBX1 PBX3 PCBP1 PCBP2 PCBP4 PCF11 PCM1 PCNA PDCD4 PDCD6 PDE4C PDE6D PDIA3 PDPK1 PDS5A PDXK PEBP4 PECR PEG3 PEX1 PEX5 PEX6 PFDN5 PGAP4 PHC1 PHC2 PHF10 PHF12 PHF19 PHF3 PI4KA PI4KB PIAS1 PICK1 PIGN PIGP PIGQ PIGS PIGT PIM3 PIN4 PJA2 PLCB1 PLCB4 PLCG1 PLEC PLK1 PLK4 PLLP PLRG1 PLTP PMF1 PMM1 PMM2 PNMA2 POFUT4 POGK POGZ POLDIP3 POLR1C POLR1E POLR2A POLR2B POLR2G POLR3B POLR3C POLR3E POMT1 PON2 PPIE PPIL2 PPME1 PPP1CA PPP1CB PPP1R12A PPP1R3A PPP4C PPP5C PPP6R1 PPP6R3 PRC1 PREX1 PREX2 PRKDC PRMT1 PROX1 PRPF19 PRPF31 PRPS2 PRRX1 PSD3 PSIP1 PSMD1 PSMD2 PSMD3 PSMD4 PSMD7 PSMD8 PSMD9 PSME3 PSMG2 PSMG4 PSPC1 PTAR1 PTBP3 PTGES2 PTGIS PTOV1 PTPRD PTPRG PTPRK PTS PTTG1 PUF60 PUM1 PUS7 PUS7L PWP1 PXMP2 PYGB PYGL QKI RAB14 RAB20 RAB5A RAB8A RAC3 RACK1 RAD21 RAD50 RAD51 RADX RAI14 RALY RAMP1 RAP1GDS1 RASA1 RBBP4 RBBP6 RBBP7 RBM14 RBM22 RBM4 RBM4B RBM5 RBM6 RBM7 RBM8A RBMX RBP2 RBPJ RCAN1 RCC1L RCC2 RCN2 RDH11 RECK REEP2 RELL1 REPS1 RERE REST REV3L RFC1 RFX3 RGL1 RHEB RHOT2 RIC8B RIF1 RIN3 RINT1 RLF RLIM RMC1 RMP64 RO60 ROBO1 ROR2 RP2 RPA1 RPAP2 RPN2 RPRD2 RPSA2 RPTOR RRAGA RRAGC RRBP1 RRM1 RRN3 RRP1B RRP36 RSAD1 RSRC2 RTCB RTKN2 RTL8A RTN4 RTTN RUSC2 SACM1L SACS SALL1 SAMD1 SAMD8 SAMM50 SAP30 SARAF SASH1 SATB2 SBDS SBNO2 SCAP SCD SCD5 SCFD2 SCML1 SCN2A SCN8A SCOC SCP2 SCRIB SCRN1 SCYL2 SDHB SDK2 SEC13 SELENON SENP3 SETD3 SETX SF3A3 SF3B1 SF3B2 SF3B3 SFI1 SGCB SGCD SGSM2 SGSM3 SGTA SGTB SH2B1 SHOX2 SIAH1 SIK2 SIK3 SIL1 SIN3A SKA2 SKA3 SKAP2 SKIC8 SKP1 SKP2 SLBP SLC30A5 SLF1 SLIRP SLTM SMAP1 SMC1A SMC2 SMC3 SMC4 SMG1 SMG6 SMG9 SMOX SMU1 SMYD3 SND1 SNF8 SNRK SNRPD2 SNRPD3 SNTA1 SNTB1 SNTB2 SNX14 SNX17 SNX29 SNX3 SNX5 SNX7 SNX8 SOAT1 SON SOX10 SOX18 SOX5 SOX9 SP100 SPAG5 SPC25 SPCS2 SPCS3 SPECC1L SPEN SPG21 SPOP SPRY3 SPSB3 SPTA1 SPTBN1 SPTLC2 SRP68 SRP72 SRPRB SRSF1 SS18 SSH2 STAG1 STAG2 STAG3 STAT3 STAU1 STIP1 STT3A SUCO SUN1 SUN2 SUPT4H1 SUPT5H SUPT6H SYF2 SYK SYNE1 SYNE2 SYNJ1 SYT11 SYTL2 SZT2 TADA3 TAF1B TAF1C TAF5L TAF6 TAF6L TANC2 TAOK1 TAOK2 TAP1 TASOR TBCEL TBK1 TBL2 TBL3 TCAF1 TCEA2 TCF12 TCF7 TDG TDRD7 TECR TENM2 TENM3 TET2 TET3 TEX10 THADA THBS4 THEM5 THOC2 THOP1 THYN1 TICRR TIGD4 TIMM50 TIMM8B TIPRL TLCD1 TLK2 TLR6 TMCO1 TMED2 TMED3 TMED9 TMF1 TMTC3 TMUB2 TMX2 TNIK TNK2 TNPO3 TNS3 TOMM20 TOMM6 TOMM7 TOP1 TOP2A TOP2B TOR3A TOX4 TP53 TPCN1 TPGS2 TPR TRAF3IP2 TRAF4 TRAF7 TRAM1 TRAP1 TRAPPC14 TRHDE TRIB2 TRIM21 TRIM24 TRIM28 TRIM5 TRIM9 TRIO TRRAP TSC2 TSN TSNAX TTBK2 TTC13 TTC17 TTC19 TTC28 TTC3 TTC32 TTC8 TTI1 TTLL1 TTLL4 TUSC3 TWF1 TXLNA TYK2 TYW1 U2AF1 UAP1 UBA1 UBA6 UBE2B UBE2C UBE2O UBE2W UBE2Z UBE3B UBE4A UBN2 UBR1 UBR2 UBR3 UBR4 UBR5 UBTF UBXN1 UBXN4 UCHL1 UCHL5 UEVLD UFD1 UFL1 UFSP2 UHRF1 UNC5B UNC5C UNG UPF1 UQCR10 UQCRC1 UQCRC2 URB2 USO1 USP9X UTP11 UTP15 UTP20 UTP3 UTP4 UTP6 UXS1 VAMP2 VCAN VDAC1 VEGFA VLDLR VMP1 VPS11 VPS18 VPS28 VPS29 VPS35 VPS39 VPS41 VPS45 VPS50 VPS51 VPS8 VRK2 VWA8 WASF3 WBP2 WDFY3 WDR1 WDR11 WDR17 WDR18 WDR26 WDR27 WDR3 WDR37 WDR41 WDR43 WDR45 WDR46 WDR47 WDR54 WDR59 WDR6 WDR75 WFS1 WIPF2 WLS WNK1 WNT5A WWP2 XAB2 XBP1 XPO5 XPO6 YIPF3 YIPF5 ZBED4 ZBED5 ZBED6 ZC3H6 ZFP1 ZFP14 ZFP37 ZFP69 ZFP90 ZFX ZGPAT ZMIZ1 ZMIZ2 ZMYM2 ZNF473 ZPR1 ZW10 ZWINT ZZEF1
Column: mmc1.xlsx-DMG_FIG2C-Gene

Genes (2021): AAAS AAGAB AAMP ABCA7 ABCA9 ABCB7 ABCC3 ABCC4 ABCD1 ABCD2 ABCE1 ABCF1 ABCF2 ABCF3 ABHD2 ABHD8 ABI2 ABI3 ACACA ACAD9 ACBD3 ACD ACE ACLY ACOT2 ACOX1 ACP7 ACSL3 ACSL4 ACTB ACTC1 ACTG1 ACTN2 ACTN4 ADAM12 ADAM8 ADAM9 ADAR ADAT1 ADCK2 ADCY3 ADCY6 ADD1 ADIPOR2 ADNP2 ADPGK ADRM1 AFF4 AGK AGL AGRN AHCY AHI1 AHR AHSA1 AIG1 AIMP1 AIP AKAP9 AKIP1 AKTIP ALDOA ALG13 ALG3 ALG8 ALPK1 ALPK2 AMD1 AMFR AMPD2 AMZ2 ANAPC5 ANKH ANLN ANO1 ANO10 ANO2 ANO6 ANO8 ANXA1 ANXA2 ANXA4 ANXA7 AP1B1 AP1M1 AP1S3 AP2A1 AP2B1 AP2M1 AP2S1 AP3B1 AP3D1 AP3M1 AP3M2 AP3S2 AP4B1 AP5Z1 APC APH1B API5 APMAP APOBEC3H APOL1 APOL2 APOO AQP1 AQR ARAP3 ARCN1 AREL1 ARF3 ARF4 ARF5 ARF6 ARFGEF1 ARID2 ARL6 ARL6IP5 ARMC9 ARPC3 ARPC4 ARSJ ARV1 AS3MT ASAP2 ASB1 ASB6 ASCC2 ASCC3 ASF1B ASH1L ASH2L ASNS ASPH ASPM ASTN2 ASXL2 ATAD2 ATAD5 ATF4 ATF6 ATF7IP ATG10 ATG2B ATG4B ATG9A ATM ATN1 ATOSA ATP5MG ATP6AP2 ATP6V0A1 ATP6V1F ATR ATRIP ATRX ATXN10 ATXN2 AUP1 AURKA AURKB AVL9 AXIN1 AZI2 AZIN1 B3GALT4 BACC1 BAG2 BAG6 BAHD1 BANF1 BAZ1B BAZ2A BBS1 BBS2 BBX BCAP29 BCAP31 BCAR3 BCAS4 BCL6 BEX3 BEX5 BHMT2 BICD1 BIRC6 BLM BLTP1 BLTP2 BMS1 BNIP2 BOLA2 BOP1 BPTF BRAF BRAT1 BRCA1 BRCA2 BRCC3 BRD8 BRD9 BRK1 BRMS1 BST2 BTAF1 BTBD1 BTBD2 BTBD6 BTD BTF3 BTG1 BTG3 BUB1 BUB1B BUD23 BUD31 BZW2 C12orf57 C19orf53 C1R C2 C2CD5 C6orf58 CALD1 CALM1 CALR CALU CAMLG CAP1 CASP8 CAV1 CBL CBX1 CBX5 CBX6 CCAR1 CCAR2 CCNB1 CCNB2 CCND1 CCNE2 CCNF CCNI CCNL2 CCP110 CCPG1 CCS CCT6A CCZ1B CD109 CD276 CD2AP CD36 CD44 CD46 CD55 CD58 CD59 CDC27 CDC37 CDC40 CDC42 CDC42BPA CDC42BPB CDC42EP1 CDC42EP3 CDC5L CDC6 CDC73 CDCA3 CDIPT CDK1 CDK12 CDK17 CDK2 CDK4 CDK5 CDK7 CDK8 CDKN3 CDR2 CDSN CEBPB CEBPZ CELF1 CELF2 CEMIP CENPA CENPB CENPE CENPF CENPI CENPK CENPU CEP41 CEP44 CEP57 CEP76 CERS2 CETN3 CFLAR CHAF1A CHD1 CHD2 CHD4 CHD8 CHD9 CHERP CHID1 CHMP3 CHMP5 CHMP7 CHP1 CHPF2 CHTF8 CHUK CIAO2B CIB1 CIC CIP2A CIRBP CIZ1 CKAP2 CKAP4 CKAP5 CLCC1 CLCF1 CLIC1 CLIC4 CLIP2 CLIP4 CLK2 CLSPN CLSTN1 CLSTN3 CMC2 CMIP CMTR1 CNBP CNDP2 CNN3 CNOT1 CNOT2 CNOT8 CNOT9 CNP COA1 COA6 COASY COG1 COG2 COG3 COG4 COG5 COG6 COG7 COG8 COPA COPB1 COPB2 COPE COPG1 COPG2 COPS5 COPS6 COPS7A COPS8 COPZ1 COQ7 CORO6 CORO7 COX14 COX15 COX20 COX5A COX8A CPNE1 CPNE2 CPNE3 CPPED1 CPSF1 CPSF2 CPSF3 CPSF7 CPT1A CRBN CREB1 CREB3 CRHR1 CRKL CRLF3 CRTAP CSDE1 CSE1L CSF3 CSN2 CSN3 CSPG4 CSRP1 CSTF1 CSTF3 CTBP2 CTR9 CTSV CUL1 CUL2 CUL3 CUL4A CUL4B CUL7 CUTA CWC22 CXCL8 DAAM1 DAB2 DAPK3 DBF4 DCAF1 DCAF4 DCAF7 DCAF8 DCLK2 DCP1A DCTD DCTN1 DCTN2 DCTN3 DCTN4 DDB1 DDIT4 DDOST DDR1 DDX1 DDX11 DDX17 DDX18 DDX21 DDX24 DDX27 DDX31 DDX3X DDX3Y DDX41 DDX42 DDX47 DDX49 DDX5 DDX52 DDX54 DDX56 DDX6 DDX60 DEGS1 DEK DFFA DFFB DGCR6 DGKI DHRS2 DHX15 DHX16 DHX29 DHX30 DHX33 DHX36 DHX37 DHX38 DHX40 DHX57 DHX8 DHX9 DIP2A DIP2B DIP2C DIS3 DKC1 DLG1 DLX3 DMAC2 DMPK DMTF1 DMXL2 DNAL1 DNM1L DNM2 DNMT1 DOCK1 DOCK4 DOCK5 DOCK6 DOCK7 DOK4 DOK7 DOLK DPCD DPH1 DPM1 DPP4 DPP8 DPP9 DPPA4 DPYS DRC10 DRC4 DRG1 DSN1 DTD1 DTL DTNA DTX3L DUS1L DUS2 DUS4L DVL2 E2F8 EBNA1BP2 ECD ECE1 ECH1 ECPAS ECSIT ECT2 EDC3 EDC4 EDF1 EDNRA EDRF1 EEA1 EEF1A1 EEF1D EEF1G EEF2 EEIG1 EEIG2 EFEMP2 EFHC1 EFR3A EGFR EGLN3 EGR4 EHBP1 EHD1 EHD2 EHD4 EHMT1 EI24 EID1 EIF1B EIF2D EIF3A EIF3B EIF3D EIF3E EIF3F EIF3G EIF3H EIF3J EIF3K EIF3L EIF3M ELAVL1 ELF1 ELF2 ELK4 ELL ELL2 ELMO1 ELOC ELOF1 ELP1 ELP2 ELP3 ELP5 EMC1 EMC2 EMC3 EMC4 EMD EMG1 ENC1 ENOX2 ENPP1 ENY2 EP300 EP400 EPAS1 EPHB1 EPHB3 EPN1 EPS15 ERAP1 ERAP2 ERCC1 ERCC3 ERCC4 ERCC5 ERFL ERI3 ERMP1 ERN1 ERO1A ERP44 ERVMER34-1 ESCO2 ESYT1 ESYT2 ETFA ETFB ETS1 ETS2 ETV1 ETV3 ETV5 EVC EWSR1 EXO1 EXOC1 EXOC2 EXOC4 EXOC5 EXOG EXT2 EYA2 EYA3 FABP9 FADS1 FADS2 FADS3 FAF2 FAIM FAM3C FAN1 FANCA FANCG FANCI FARP2 FAS FAT1 FBH1 FBLN2 FBXL3 FBXL5 FBXO21 FBXO22 FBXO25 FBXO5 FBXO8 FBXW5 FBXW8 FCF1 FCRL1 FEM1A FEM1B FEN1 FER FERMT3 FEZ2 FGFR1 FHAD1 FHL2 FHL3 FICD FIG4 FITM2 FKBP3 FKBP4 FKBP9 FLII FLNA FLNB FLNC FLOT1 FLOT2 FMN1 FMNL3 FMO3 FMO4 FMR1 FN1 FNIP1 FNTA FNTB FOSL2 FOXF1 FOXK1 FOXL1 FOXM1 FOXN2 FOXP1 FPR1 FRG1 FRMD6 FRMD8 FSHR FTO FUBP1 FURIN FXYD6 FZD1 FZD5 FZD8 FZR1 G2E3 G3BP1 G3BP2 GABPA GAK GALK2 GANAB GANC GATC GATD1 GBA2 GBF1 GCC2 GCN1 GDAP2 GEM GFOD2 GFPT2 GGCX GGH GGPS1 GGT7 GHDC GHITM GINS3 GIPC1 GIT2 GLE1 GLOD4 GLRX3 GLYR1 GMDS GMEB1 GMEB2 GMPPA GMPR GMPR2 GNAI3 GNB5 GNL3L GNPAT GNS GPAA1 GPAM GPAT3 GPAT4 GPC1 GPC6 GPD2 GPKOW GPN1 GPN2 GPN3 GPR68 GPR82 GPX1 GRB10 GRHPR GRIA3 GRIA4 GRIK1 GRIP1 GSDMD GSDME GSE1 GSK3A GSPT2 GSTA4 GSTM4 GTF2I H1-10 H2AZ1 H3Y1 H3Y2 HACD1 HADHA HAT1 HAUS1 HAUS2 HAUS4 HAUS8 HBS1L HCFC1 HDAC1 HDAC2 HDAC3 HDAC4 HDAC7 HDDC3 HDGF HELB HELLS HELZ2 HERC1 HERC2 HERC3 HERC4 HEXB HEY2 HGF HIF1A HINT1 HINT2 HIP1 HJURP HK1 HK2 HLA-B HLA-DPA1 HLA-DRB4 HM13 HMCES HMGB3 HMMR HMOX1 HNRNPD HNRNPK HNRNPL HNRNPM HNRNPR HNRNPU HPD HPS1 HPS4 HPS5 HRG HSD17B10 HSDL1 HSF2 HSF4 HSPA9 HSPB1 HSPB6 HSPB8 HTRA1 HUWE1 ICAM3 ICE2 ID1 ID3 IDI1 IER2 IER5 IER5L IFI30 IFI44 IFIT1 IFIT2 IFIT3 IFIT5 IFT27 IFT46 IFT52 IFT57 IFT81 IGBP1 IGF2R IGFBP3 IGFBP5 IKBIP IKZF5 IL12A ILF2 ILF3 ILK IMP3 INF2 ING4 ING5 INTS11 INTS7 INTS8 INVS IP6K1 IP6K2 IPO11 IPO4 IPO5 IPO8 IPO9 IQCB1 IQCK IRAK2 IRF1 IRF7 ISOC1 ISOC2 IST1 ISY1 ITCH ITFG2 ITGAM ITM2C ITPR1 ITPR2 ITPR3 ITSN1 IVNS1ABP JADE1 JADE2 JAK1 JAK2 JAM3 JKAMP JUN KANK2 KAT2A KAT8 KCNJ6 KCNJ9 KCNN4 KCTD3 KDELR3 KDM1A KDM2A KDM3A KDM4A KDM4C KDM5A KDM5B KDM5C KDSR KEAP1 KHSRP KIAA1217 KIF11 KIF15 KIF1B KIF1C KIF23 KIF4A KIF4B KIF5A KIF5B KIF7 KIFBP KIFC1 KITLG KLC1 KLF10 KLHL27 KLHL3 KLHL5 KLHL8 KMT5B KNTC1 KRI1 KTN1 KYNU LAMA2 LAMA4 LAMA5 LAMB1 LAMB3 LARP1 LARP4 LARP6 LARP7 LAS1L LASP1 LCMT2 LCOR LCTL LDHA LDLR LEMD2 LETM1 LIMS3 LIN37 LLPH LMAN2 LMF2 LMLN LMNA LMNB1 LMNB2 LMO7 LNX1 LONP2 LOXL1 LOXL2 LPIN1 LPIN2 LPIN3 LRBA LRCH3 LRIF1 LRP1 LRP10 LRP8 LRRC1 LRRK2 LSG1 LSM8 LSP1 LSS LTN1 LZTR1 LZTS2 MACC1 MACF1 MADD MAEA MAF MAGT1 MALT1 MAP1A MAP1B MAP1S MAP2 MAP4 MAST2 MAST4 MAT2B MATN2 MATR3 MAU2 MAZ MBD2 MBNL1 MBOAT7 MBP MCFD2 MCM10 MCM2 MCM3 MCM3AP MCM4 MCM5 MCM7 MCPH1 MCTP2 MCTS2 MDN1 MED12 MED13 MED14 MED16 MED17 MED18 MED19 MED21 MED23 MED24 MED25 MED27 MED31 MED8 MEF2B MEF2D MELK MESD MEST MET MFAP1 MFAP4 MFN1 MFN2 MFSD1 MFSD8 MGLL MGRN1 MGST1 MICU1 MICU2 MIF MIGA1 MINK1 MIX23 MKLN1 MKRN2 MLF1 MLF2 MLH1 MLLT1 MLX MMP14 MNS1 MOB1B MOGS MON2 MORC4 MORN4 MOV10 MOXD1 MPHOSPH10 MPHOSPH9 MPP3 MPRIP MRC2 MRGBP MRTFA MRTFB MSH2 MSH6 MSMO1 MSTO1 MT-CO1 MT-CO2 MTA3 MTCL1 MTCL2 MTCL3 MTF1 MTFP1 MTG1 MTMR2 MTMR6 MTMR9 MTO1 MTOR MTPN MTREX MTRFR MTSS2 MTX1 MUL1 MVP MXD3 MXRA5 MYADM MYD88 MYDGF MYEF2 MYG1 MYH15 MYH3 MYH7B MYH9 MYL6 MYLIP MYLK MYO19 MYO1B MYO1C MYO1E MYO1F MYO1H MYO5A MYO6 MYO7B MYO9A MYOF MZT1 MZT2B N4BP1 NAA10 NAA20 NAA35 NAGK NALCN NALF1 NAMPT NASP NAT8 NAV2 NBAS NBR1 NCBP1 NCDN NCLN NCOA3 NCOA4 NCOR2 NDC80 NDRG1 NDRG3 NEK2 NEK9 NELFB NELFE NEMP2 NENF NFASC NFAT5 NFIL3 NFIX NFKBIA NFYC NGEF NHS NIN NIP7 NISCH NIT1 NLRP1 NMD3 NME2 NOC2L NOC3L NOL10 NOL11 NOL6 NOL8 NOMO2 NOMO3 NONO NOP56 NOP58 NOP9 NPAT NPC1 NPHP1 NPHP3 NPM1 NPR2 NPRL2 NPTN NPTXR NQO1 NR1D1 NR1D2 NR2C2 NRBP1 NRDC NRF1 NRIP1 NRP1 NSD1 NSD2 NSD3 NSMCE4A NSUN2 NT5C3A NUCB1 NUDC NUDT21 NUDT5 NUF2 NUMA1 NUP37 NUP43 NUP50 NUP62 NUP85 NUP88 NUP93 NUP98 OAS2 OAS3 OASL OBSCN OBSL1 OFD1 OGA OGG1 OGT OPA1 OR8H1 ORAI2 ORAI3 ORC1 ORC3 ORC5 OS9 OSBP P3H1 P3H4 P4HA1 P4HA2 P4HB PA2G4 PABPC1 PAIP1 PAIP2 PAK2 PALLD PALMD PAMR1 PANX1 PAQR4 PARN PARP1 PARP12 PARP4 PARVA PARVB PATL1 PAXX PCBP1 PCBP2 PCBP4 PCCB PCDH9 PCID2 PCIF1 PCM1 PCNA PDCD11 PDCD2 PDCD4 PDCD5 PDCD6 PDE4A PDE4B PDE5A PDIA3 PDIA4 PDS5A PDS5B PDZD8 PEA15 PEAK1 PEG10 PELO PEPD PER2 PEX12 PEX19 PEX3 PFDN1 PFDN5 PGK1 PGS1 PHAF1 PHB1 PHB2 PHC2 PHF11 PHF19 PHF3 PHGDH PHPT1 PHTF1 PHTF2 PI4KA PI4KB PIAS1 PIAS3 PID1 PIGK PIGO PIGQ PIGT PIGV PIN4 PINK1 PJA2 PKN1 PLA2R1 PLAUR PLBD2 PLCD4 PLCG1 PLD3 PLEC PLIN3 PLK1 PLOD1 PLOD2 PLOD3 PLP2 PLPP5 PLPP7 PLRG1 PLTP PMF1 PML PMS1 PNMA1 POC1B POC5 POFUT4 POLR1C POLR2A POLR2B POLR2C POLR2G POLR2I POLR3A POMP POMT2 PON2 PORCN POTEF PPCS PPIB PPIP5K1 PPM1G PPM1M PPP1CA PPP1CB PPP1R12A PPP1R2 PPP1R3A PPP4C PPP4R1 PPP6R1 PPP6R3 PPWD1 PRAG1 PRC1 PRDM4 PRDX5 PREX1 PRKDC PRKRA PRMT1 PROCR PRORP PROS1 PRPF19 PRPF3 PRPF31 PRPS2 PRR11 PRR12 PRRC1 PSENEN PSMD1 PSMD2 PSMD3 PSMD4 PSMD5 PSMD7 PSMD8 PSME2 PSME3 PSME3IP1 PSME4 PSMF1 PSPC1 PTBP1 PTBP3 PTGES PTK2 PTOV1 PTPRG PTPRK PTPRN PTPRT PTTG1 PTX3 PUF60 PUS7L PXK PXMP4 PYGB PYGL QKI QSER1 QSOX1 QTMAN RAB13 RAB34 RAB5A RAC3 RACK1 RAD21 RAD50 RAD9A RAET1G RAF1 RAI14 RALY RAN RAP1GDS1 RASA1 RASAL2 RBBP4 RBBP7 RBL1 RBM12 RBM15 RBM19 RBM22 RBM23 RBM25 RBM26 RBM27 RBM28 RBM3 RBM34 RBM39 RBM4 RBM4B RBM5 RBMS1 RBP2 RBPMS RCN1 RCN2 RCOR1 RDH5 RECQL5 REEP3 RELL1 RERE REXO1 RFC4 RFC5 RFK RFTN2 RFX2 RFX7 RGPD2 RGPD5 RGS11 RGS14 RGS17 RGS2 RGS3 RGS4 RHEB RHOT1 RIC8A RIDA RIF1 RIGI RIN1 RIN2 RINT1 RIOK2 RIOK3 RIOX2 RIT1 RLIM RMC1 RNF20 RNF4 RNF40 RNFT2 ROCK1 ROCK2 RORA RP2 RPA1 RPF1 RPGR RPGRIP1L RPL14 RPN1 RPN2 RPSA2 RRAGA RRAGC RRAS RRBP1 RRM1 RRN3 RRP12 RRP15 RRP1B RSU1 RTCA RTCB RTF2 RTL5 RTL8A RTN3 RTRAF RTTN RUSF1 RWDD4 S100A6 SACM1L SACS SAE1 SALL1 SAMD1 SAMD8 SAMD9 SAMM50 SARNP SAT2 SBNO1 SBNO2 SCAF8 SCAP SCD SCN2A SCO1 SCOC SCP2 SCPEP1 SCRIB SCRN1 SCYL1 SDHB SEC13 SECISBP2L SELENON SEM1 SENP7 SERPINA3 SESN1 SET SETD2 SETD7 SETX SF3A1 SF3A2 SF3B1 SF3B2 SF3B3 SF3B4 SF3B5 SFPQ SFXN4 SGCB SGCE SGK1 SGMS2 SHC1 SHOC2 SHQ1 SIK2 SIKE1 SIN3A SKAP2 SKIC2 SKIL SKP1 SLC14A1 SLC1A4 SLC24A2 SLC26A3 SLC30A7 SLC33A1 SLC35C1 SLC66A1 SLC9D1 SLFN5 SLK SLMAP SLU7 SMC1A SMC1B SMC2 SMC3 SMC4 SMC5 SMCR8 SMDT1 SMG1 SMG9 SMOX SMTN SMU1 SMUG1 SMYD4 SND1 SNED1 SNRPD2 SNTB1 SNTB2 SNW1 SNX14 SNX18 SNX3 SNX33 SNX4 SNX5 SNX7 SNX9 SOAT1 SOCS6 SON SOS1 SOS2 SOX10 SP100 SPAG1 SPAG5 SPAG7 SPART SPC25 SPCS1 SPCS2 SPCS3 SPECC1 SPECC1L SPEN SPG21 SPG7 SPPL3 SPTBN1 SPTLC2 SRA1 SRBD1 SRCAP SRP14 SRP19 SRP54 SRP68 SRP72 SRPK1 SRPRA SRPRB SRPX2 SRSF2 SRSF3 SRSF7 SRSF9 SRXN1 SS18 SSBP1 SSBP2 SSRP1 SSU72 SSX2IP ST7L STAG1 STAG2 STAT1 STAT2 STAT3 STAT6 STAU1 STBD1 STC1 STK16 STK3 STK4 STMN1 STMP1 STN1 STOM STRAP STT3A STT3B STX18 SUCO SUFU SUGP2 SUMO3 SUN1 SUN2 SUPT20H SUPT5H SUPT6H SURF4 SURF6 SVIL SYK SYNE1 SYNE2 SYNE3 SYNJ1 SYNPO SYPL1 SYVN1 SZT2 TACC1 TACC3 TAF11 TAF2 TAF4 TAF5 TAF6 TAF9 TANC2 TAOK1 TAOK2 TAP2 TAPT1 TASOR TBCD TBCK TBL3 TBX2 TBX3 TBXAS1 TCAF1 TCEA1 TCF12 TCF25 TCF7 TCHP TCTN1 TDRD7 TEAD1 TENT4A TENT4B TEP1 TET1 TEX10 TEX30 TFCP2 TFPI TFPI2 TGIF1 TGM2 TGM5 THADA THOC2 THOC5 THOC7 THY1 TIE1 TIMP1 TIPIN TKT TLN1 TLN2 TLR4 TLR6 TMBIM4 TMC7 TMCO1 TMED2 TMED3 TMED4 TMED9 TMEM67 TMOD1 TMOD3 TMUB2 TMX2 TNIP2 TNK2 TNKS TNPO2 TNPO3 TOMM22 TOMT TOP1 TOP2A TOP2B TOR1B TPBG TPGS2 TPM1 TPM4 TPP2 TPR TPRKB TPT1 TPX2 TRAM1 TRAM2 TRIM24 TRIM28 TRIM3 TRIM4 TRIM5 TRIM8 TRIO TRIOBP TRIP12 TRIP4 TRMT1 TRPC1 TRPM8 TRPS1 TRRAP TSC2 TSEN34 TSHZ3 TSNAX TTC13 TTC17 TTC21B TTC3 TTF2 TTI1 TTI2 TTLL4 TTLL5 TTLL7 TUBGCP4 TUBGCP5 TUFM TULP3 TUSC3 TUT7 TWSG1 TXLNA TXNL1 TXNRD1 TYK2 TYW2 U2SURP UACA UAP1 UBA1 UBA3 UBA6 UBA7 UBAC2 UBE2A UBE2B UBE2C UBE2H UBE2O UBE2S UBE3C UBE3D UBE4A UBL7 UBP1 UBR1 UBR2 UBR3 UBR4 UBR5 UBR7 UBTD2 UBXN4 UBXN6 UBXN7 UCHL1 UCK2 UCKL1 UEVLD UFD1 UFL1 UFSP2 UHMK1 UHRF1 UIMC1 ULK1 ULK3 ULK4 UNC50 UPF1 UQCR10 UQCRB URB2 URGCP URM1 USE1 USO1 USP9X UTP11 UTP15 UTP18 UTP20 UTP23 UTP25 UTP6 UTRN UVSSA UXT VAMP2 VAMP4 VAT1L VAV2 VBP1 VCAN VEGFA VMP1 VNN1 VPS11 VPS18 VPS25 VPS28 VPS29 VPS35 VPS39 VPS41 VPS45 VPS51 VPS53 VPS8 VRK1 VWA8 WAC WASF2 WASF3 WASHC1 WDFY3 WDR1 WDR18 WDR19 WDR26 WDR3 WDR35 WDR36 WDR41 WDR48 WDR54 WDR59 WDR6 WDR70 WDR77 WDR82 WDR83 WDR91 WDTC1 WEE1 WIZ WLS WNT5A WSB2 XAB2 XIAP XKR8 XPO1 XPO4 XPO7 XPOT XRCC5 XRCC6 XRN1 XYLT2 YIF1B YIPF1 YIPF2 YIPF3 YLPM1 YPEL5 YRDC ZBED5 ZDBF2 ZEB2 ZFAT ZFPL1 ZHX3 ZMAT2 ZMIZ1 ZMIZ2 ZMYM3 ZMYM4 ZNF7 ZNFX1 ZWINT ZXDC ZZEF1
Column: mmc1.xlsx-GBM_FIG3C-Gene

Paper: PMC12918168
